Paper: PMC10606822
Source: Rummagene, which extracts columns of genes from supplementary tables. Genes are given as human symbols even where the study used another organism, and not in the table's order.

Column: TEMI_A_2271068_SM4739.docx-0-Genes
Caption: Supplemental Material  Click here for additional data file
Genes (12): AHR, CD70, CSF2, GATA3, IFNG, IL17A, IL22, IL4, IRF4, RORC, TBX21, TNF
